Gene lists read by software from the paper's tables and supplementary files (Rummagene). Names were converted to human gene symbols, whatever the organism studied; row order is not kept.

Genes (22): ACAT2, ALG8, CHI3L2, CPE, CYP51A1, DHCR7, DLG4, EBP, FADS1, FDFT1, FDPS, GPM6A, GUCA1A, HMGCR, HMGCS1, IDI1, INA, MDK, MSMO1, MVD, PLP1, SQLE
Column: mmc7.xlsx-co-localization-Table_S7_Gene_pairs_co-localized_in_the_functional_interaction_networks_related_to
Caption: Table S7 Gene pairs co-localized in the functional interaction networks related to genes dysregulated in macular but not extramacular RPE-choroid of early-stage AMD patients

Genes (24): ACAT2, ALG8, ATP8A2, CPE, CYP51A1, DHCR7, DLG4, FADS1, FADS2, FDFT1, FDPS, HMGCR, HMGCS1, IDI1, INA, MSMO1, MVD, PLP1, RASL10A, SCD, SGIP1, SLC6A6, SQLE, TIAM2
Column: mmc7.xlsx-co-localization-Unnamed_1
Caption: Table S7 Gene pairs co-localized in the functional interaction networks related to genes dysregulated in macular but not extramacular RPE-choroid of early-stage AMD patients

Paper: PMC5362043
